Source: Rummagene, which extracts columns of genes from supplementary tables. Genes are given as human symbols even where the study used another organism, and not in the table's order.

Genes (6): NANOG, PROM1, SNAI2, VIM, ZEB1, ZEB2
Column: 43856_2024_512_MOESM4_ESM.xlsx-Sup_Fig_7-Unnamed_1

Paper: PMC11101480
